Gene lists read by software from the paper's tables and supplementary files (Rummagene). Names were converted to human gene symbols, whatever the organism studied; row order is not kept.

Genes (14): FEN1 GINS1 CDK2 GAPDH SLC25A37 RAD51 MYO6 SHMT2 ALKBH3 RBM6 MCM2 PHGDH FAM111B CEACAM6
Column: SupplementaryFile1.docx-0-Target_event

Genes (5): ALKBH3 GINS1 RBM6 SLC25A37 SHMT2
Column: SupplementaryFile1.docx-1-Gene_event

Paper: PMC13593429
